Source: Rummagene, which extracts columns of genes from supplementary tables. Genes are given as human symbols even where the study used another organism, and not in the table's order.

Genes (28): FKBP5, ACSL1, HOXC6, IRS1, TCF7L1, ACSBG2, C1QTNF6, GPAM, ATF3, FABP5, ATF7, SIRT6, SESN3, KLF13, IGF1, KCTD15, DDI1, ACOT13, PPARGC1B, APOC2, MAP3K1, RAI14, FDPS, MAP3K9, RXRG, KLF15, FOXO1, INSR
Column: animals-15-00797.nxml-Table_1-Direct_Target_s

Paper: PMC11939817
